Paper: PMC12084568
Gene lists read by software from the paper's tables and supplementary files (Rummagene). Names were converted to human gene symbols, whatever the organism studied; row order is not kept.

Column: 41598_2025_Article_97994.nxml-Table_2-No_1; 41598_2025_Article_97994.nxml-Table_3-Sensor_number_1
Genes (5): ENDOU, NUTF2, PAEP, LGALS13, IGFBP1
